Paper: PMC11263494
Gene lists read by software from the paper's tables and supplementary files (Rummagene). Names were converted to human gene symbols, whatever the organism studied; row order is not kept.

Column: mmc1.docx-4-Marker
Genes (6): CD163, CD8A, FAP, FOXP3, GATA3, KRT5
